Source: Rummagene, which extracts columns of genes from supplementary tables. Genes are given as human symbols even where the study used another organism, and not in the table's order.

Genes (9): ADCY1 ADCY2 ADCY3 ADCY4 ADCY5 ADCY6 ADCY7 ADCY8 ADCY9
Column: polymers-17-01335.nxml-Table_1-Sample

Paper: PMC12114727
